Paper: PMC7981264 (part 5 of 6)
Source: Rummagene, which extracts columns of genes from supplementary tables. Genes are given as human symbols even where the study used another organism, and not in the table's order.

Column: NIHMS1666748-supplement-1666748_Supp_Data6.xlsx-Renal_stage-Unnamed_2
Caption: level of p<0.01 (Pearson’s, Fig. 1a and Fig. S1 and S2 and Supplementary Data 2-**6**)
Genes (797): ABCD4, ABHD14B, ABI2, ACSL4, ACTR5, ADAMTSL4, ADAR, ADCY9, ADD1, ADGRL4, AFG2A, AFG2B, AFM, AGT, AHSG, AHSP, AIRIM, AK1, AK4, AK5, AKAP8L, AKR7A2, ALAD, ALB, ALDH3A1, AMOT, ANAPC10, ANGPTL4, ANK1, ANKLE2, AP5M1, APEH, APOA1, APOA2, APOA4, APOBEC3F, APOL2, ARAF, ARCN1, ARFGAP1, ARFGAP3, ARFGEF1, ARFGEF2, ARHGAP5, ARID3A, ARID4A, ARMCX3, ARPC1B, ARVCF, ATG2B, ATG9A, ATIC, ATP1B1, ATP8A1, ATXN2L, ATXN3, AZU1, B3GAT3, B4GALT7, BAIAP2L1, BBS1, BBS5, BCHE, BLVRB, BMP1, BOLA2, BOP1, BPGM, BRF1, BSDC1, BTD, BUD31, C12orf43, C19orf25, C1orf122, C5orf15, C6orf89, C9orf40, CA1, CABLES1, CACYBP, CALM1, CALR, CANT1, CAPS, CAPZA1, CASC3, CASKIN2, CASP3, CASP4, CASP6, CASP7, CASP8, CBFB, CBX6, CCN1, CCNT1, CCS, CD40, CD44, CD63, CDA, CDADC1, CDC42BPB, CDCP1, CDK7, CDV3, CEBPB, CEBPZ, CEBPZOS, CENPC, CENPV, CEP131, CEP135, CEP170, CEP55, CEP68, CHCHD5, CHMP4B, CHORDC1, CHPF2, CHST9, CHTOP, CIRBP, CKS1B, CKS2, CLASP1, CLIC1, CLIP1, CLN6, CLTB, CMA1, CMAS, CNBP, CNDP1, CNPY3, CNTN1, COA4, COL18A1, COLGALT1, COPA, COPB2, COPG1, COX17, CPA3, CPNE6, CPOX, CRELD2, CRIPT, CRK, CROCC, CRP, CRPPA, CRTC3, CRYM, CSDE1, CSTA, CUEDC2, CXorf38, CYP51A1, CYS1, DCAKD, DCP1A, DDAH1, DDI2, DDX21, DDX23, DDX3X, DDX41, DDX50, DDX6, DEFA4, DENND11, DENND1A, DENR, DGKH, DHRS11, DIAPH3, DIP2C, DKC1, DLG3, DLGAP4, DMTN, DNAAF10, DNAJA4, DNAJB11, DNAJC10, DNAJC19, DNAJC7, DNASE2, DNM1L, DNPH1, DOHH, DOLK, DPP9, DRG1, DTD2, DTNA, DTWD1, DTX3L, E2F4, EBNA1BP2, EEA1, EEF1D, EEF1G, EEF2, EGF, EGLN1, EIF2AK2, EIF2S3, EIF3C, EIF3D, EIF3I, EIF3J, EIF3M, EIF4A3, EIF4B, EIF4G2, EIF5B, EMC8, EMILIN2, EOGT, EPB42, EPC2, EPM2A, EPM2AIP1, ERAP1, ERG28, ERGIC2, ERRFI1, ESF1, ETF1, EXOC3L2, FABP6, FAM114A1, FAM171A1, FAM20C, FAM3A, FARP1, FARP2, FASN, FBXL8, FBXO7, FBXW2, FERMT3, FKBP11, FKBP5, FKBP8, FLII, FNDC3B, FRAS1, FREM2, FRMD3, FSTL1, FXR1, G3BP1, G6PC1, G6PD, GAB1, GALC, GAR1, GARRE1, GATAD1, GCC2, GCLC, GFPT2, GLB1L2, GLIPR1, GLOD4, GLT8D1, GMPR, GMPR2, GNB1L, GNL2, GOLGA3, GOLPH3, GOLPH3L, GORAB, GOT1, GPATCH11, GPHN, GPLD1, GRB2, GRN, GRPEL1, GSKIP, GSTT2, GTF3A, GTPBP4, GYPA, H1-0, H2AC1, H2AC18, H2AC4, H2AX, HAAO, HBA1, HBB, HBD, HBG1, HBG2, HBQ1, HBZ, HCK, HDLBP, HERC3, HEXD, HINT3, HK1, HK2, HK3, HMBS, HMGCS1, HPGDS, HRG, HSP90AB1, HSP90B1, HSPA12B, HSPA13, HSPA4, HSPA5, HSPB8, HSPH1, HTATIP2, HYCC1, HYCC2, HYI, HYKK, HYOU1, ICAM1, ICAM2, IFI16, IFI35, IGF1R, IGF2BP1, IGF2R, IGFALS, IGFBP1, IGFLR1, IL4I1, IMP4, IMPA2, IMPACT, IMPDH1, INPP5A, INPPL1, INTS8, IRAK4, IRF3, ISCA1, ITGAM, ITGB2, ITGB5, JMJD1C, JPT1, JUNB, KBTBD2, KDM3A, KIF12, KIF1B, KIF2A, KIF5B, KIFAP3, KLC2, KMT2B, KPNA6, KRI1, KRR1, LARP1, LARP4, LBH, LCAT, LGALS1, LGALSL, LILRB4, LIMK1, LIPE, LOXL2, LRP1, LRRC1, LRRC47, LRRFIP1, LSM6, LY6E, LZTR1, MACC1, MAD2L1, MAGED2, MAML2, MAN2C1, MANF, MAP3K2, MAP7D1, MAPRE3, MAPT, MASTL, MAU2, MBD4, MBLAC1, MBNL1, MCF2L, MCMBP, MCTS1, MDK, ME2, MEAF6, MEGF6, MELTF, METAP2, MGAT1, MGAT2, MIEN1, MIGA2, MINDY3, MIX23, MLF2, MMRN2, MNDA, MOCS3, MPHOSPH10, MPO, MPP2, MRTO4, MT-ND2, MT1E, MT1G, MT1X, MT2A, MTHFD1, MTMR12, MYBBP1A, MYCT1, MYDGF, MYO1F, MYO9A, MYOM1, MYORG, NAA10, NAA15, NAA50, NABP2, NAMPT, NAP1L1, NAPEPLD, NAPRT, NAT10, NCBP2, NCF1, NCF2, NCF4, NCKAP1L, NCKIPSD, NDRG3, NDUFAF8, NEB, NFKBIB, NFKBIE, NGDN, NGLY1, NHEJ1, NHERF2, NIP7, NISCH, NMD3, NMI, NMT1, NNMT, NOL11, NOL6, NOL8, NOP16, NOP2, NOPCHAP1, NPEPL1, NRBF2, NRDC, NRM, NSD3, NSMCE1, NSUN2, NT5C, NTAN1, NUCB1, NUCB2, NUDC, NUDT14, NUDT15, NUFIP2, NUP93, NUP98, OCRL, OGFR, OSBPL5, OTULIN, P4HA1, P4HA2, P4HB, PABPC1, PABPC4, PACS2, PALMD, PALS1, PAN2, PAPSS2, PARP1, PARP4, PARVG, PCBP1, PCGF2, PDCD11, PDE2A, PDIA6, PER3, PES1, PFDN5, PGLYRP2, PHF2, PI16, PIGX, PJA2, PKN2, PKP4, PLA2G2A, PLAU, PLCD1, PLEKHA3, PLIN3, PLOD1, PLOD2, PLSCR1, PNP, POFUT2, POLE3, POLI, POLR2M, POMT1, POP1, POP4, PPFIBP1, PPID, PPM1A, PPP1CA, PPP1CB, PPP1CC, PPP1R13B, PPP1R3E, PPP4R3A, PRDX2, PRKCD, PRKDC, PRPF38B, PRPF6, PRR14, PSAP, PSMA5, PSMB4, PSMB7, PSME3, PSME3IP1, PSMF1, PSMG2, PSTPIP2, PTBP1, PTGES3, PTGR2, PTPA, PTPN1, PTPRG, PURA, PUS1, PWP1, PYCARD, PYHIN1, RAB21, RAB2A, RAB31, RAB3GAP1, RAC2, RACK1, RAD23A, RALGAPA1, RANBP2, RANGAP1, RAPGEF4, RASAL1, RASGRP1, RBCK1, RBM15B, RBM34, RBP4, RBSN, RCC1, RCL1, RCN1, RDH11, REG1A, RFLNB, RGL2, RHBDF2, RHEB, RHOC, RHOG, RHOQ, RIPK2, RLIM, RNASET2, RNF114, RNF123, RNF14, RPAP3, RPIA, RPL10, RPL18A, RPL30, RPL38, RPL7L1, RPL9, RPLP0, RPP21, RPS11, RPS12, RPS13, RPS18, RPS2, RPS27, RPS28, RPS29, RPS3, RPS3A, RPS4X, RPS5, RRBP1, RRP1B, RRP9, RSL1D1, RUFY1, RUFY3, SAA1, SAA2, SDAD1, SDF2L1, SEC23B, SEC24A, SEC24D, SEC61B, SELENBP1, SELL, SEPHS1, SEPHS2, SERPINA4, SERPINA5, SERPINB10, SERPINC1, SERPINE1, SESTD1, SETD3, SHANK3, SHC1, SHROOM2, SHROOM4, SIL1, SIPA1L1, SKAP2, SLC16A3, SLC22A11, SLC22A2, SLC25A32, SLC40A1, SLC4A1, SLC7A5, SLPI, SMG8, SMN1, SMYD2, SNAP29, SNCA, SOAT1, SOS2, SP1, SPAG1, SPCS3, SPINT1, SPTA1, SPTB, SRA1, SRC, SRFBP1, SRPRA, SRR, SRSF9, ST3GAL1, STAB1, STAT2, STAT4, STIM1, STK4, STON2, STRAP, STRN, STXBP2, SUGCT, TAF9, TAF9B, TANGO6, TAOK1, TAOK3, TARS1, TBC1D2, TBC1D22A, TBCB, TBCEL, TCOF1, TEK, TGOLN2, THAP11, THEM4, THOC3, TIMCC, TIMM44, TIMP1, TJP1, TM9SF3, TMED7-TICAM2, TMED8, TMEM87B, TNPO1, TOP1, TPD52, TPP2, TRAFD1, TRAPPC3, TRIM25, TRMT6, TSG101, TSLIG3B, TSPAN13, TSPO, TSR3, TTC1, TTC33, TTC5, TTC7B, TTN, TTR, TUSC2, TXLNA, TXNDC12, TXNDC9, UAP1, UBA6, UBAC1, UBE2M, UCHL3, UEVLD, UFC1, UHRF2, UPP1, USO1, UTP18, UTP3, UTP4, VBP1, VDAC2, VPS28, VPS35, VTA1, VWA2, WDR12, WDR43, WDR44, WIPI2, WNK1, WNK3, XAF1, XIAP, XPOT, YARS1, YBX1, YEATS2, YLPM1, YOD1, YTHDF1, ZBTB7B, ZC3HAV1, ZCCHC3, ZFAND5, ZFPL1, ZFTRAF1, ZNF346, ZNF420, ZNF622, ZNF655, ZNRD2, ZPR1, ZRANB2, ZSCAN18, ZSWIM8

Column: NIHMS1666748-supplement-1666748_Supp_Data6.xlsx-BRCA_stage-Unnamed_2
Caption: level of p<0.01 (Pearson’s, Fig. 1a and Fig. S1 and S2 and Supplementary Data 2-**6**)
Genes (35): AASS, ABCC4, ARHGEF7, ARMCX1, C2CD5, CD109, CRMP1, DGUOK, EFHD1, EPG5, FBXL18, FRMD1, GLRX3, GPAM, IAH1, IFT140, IMPA2, KLHL13, KLHL9, LRRC57, NCOA7, NT5C, PHYKPL, PIK3CA, PIN1, RAD54L2, S100A2, SH3BGR, SLC27A2, SPG11, TRPM8, TTC21B, TUBGCP3, TUBGCP4, VPS54

Column: NIHMS1666748-supplement-1666748_Supp_Data6.xlsx-OV_stage-Unnamed_2
Caption: level of p<0.01 (Pearson’s, Fig. 1a and Fig. S1 and S2 and Supplementary Data 2-**6**)
Genes (160): AAK1, AAMP, ACTN1, ACTN3, ACTR10, ACTR1B, ADD1, AKAP17A, ALDH1L1, ANKRD13D, ANKRD2, ANXA2, ANXA5, APOA4, APOBEC3B, APOBEC3D, BORCS5, CALB1, CALB2, CALM3, CAMK2B, CAMK2D, CAPN1, CAPNS1, CAPNS2, CASZ1, CBX8, CCAR1, CCNL1, CDK12, CELF1, CES1, CHMP1B, CHMP6, CNN1, CNNM2, CTAGE1, CYB5R3, CYP7B1, DAPK3, DCAF16, DCTN1, DCTN2, DCTN6, DDX46, DES, DHX33, DIS3L, DOP1A, E2F5, EDC3, ENPP1, EPB41L5, EPHA2, EPS8L2, EXOC6B, EXOSC2, FAM107B, FAP, FZD7, GEMIN5, GULP1, HELZ, HGS, HTRA3, ILK, ITGAV, KLC1, KTI12, KYNU, LGALS1, LIMA1, LIMS1, LIMS2, LPP, LSM3, LSM5, MAP3K3, MARS2, MCAT, MED1, MEMO1, MPRIP, MTHFS, MTSS2, MYH11, MYH14, MYL6B, MYO1C, MYSM1, NBAS, NDOR1, NDUFAF2, NEXN, NFATC2IP, NFYC, NKAP, NOC3L, NOP9, NSUN4, NT5C3B, NT5E, NUP133, NUP155, NUP85, PARP1, PARVA, PDE4DIP, PDRG1, PI4KA, PIAS1, PLA2G2A, POTEF, PRIM2, PRPF38A, PRPF38B, PRPH, PSMB5, PSMB6, PYGL, RAB1A, RAI14, RFC1, RFC5, RIC8A, RNH1, RNPS1, ROCK1, ROCK2, RPL7L1, RTN4, SAG, SEC23A, SEC31A, SENP8, SETD1A, SFXN3, SH3YL1, SHBG, SIN3B, SLC35B2, SNRNP40, SNRPD1, SNX9, SRPK1, STK17B, STRN4, STX8, TEX10, THOC2, THOC6, TOM1L2, TPM2, TRAPPC14, TTC17, TWF1, UBE2Q1, USP34, ZNF185, ZNF629

Column: NIHMS1666748-supplement-1666748_Supp_Data6.xlsx-Colon_stage-Unnamed_2
Caption: level of p<0.01 (Pearson’s, Fig. 1a and Fig. S1 and S2 and Supplementary Data 2-**6**)
Genes (77): ADO, AGRN, ALG1, ARFIP1, ATP11B, AUTS2, BCL10, BGN, C1QB, C1QC, C1R, CASP1, CASP10, CCDC47, CCN5, CFB, CLEC11A, CLINT1, COL10A1, COL11A1, COL1A1, COL1A2, COL22A1, COL3A1, COL5A2, COLEC12, COMP, CR2, CRELD1, DDI2, DHTKD1, DIAPH1, DNAAF5, DOCK1, EEF1B2, EPS8, FHIP1B, FHL3, FSTL1, GOSR1, GPC6, GPNMB, GPRC5A, HTRA1, IGFBP4, IRF3, ISLR, LGALS3BP, LUM, MAP4K5, MFSD6, MTTP, MXRA7, MYCBP, NTM, OGFOD2, PBXIP1, PIH1D1, PLIN2, PLS1, PLTP, POSTN, PSMC5, RAB11FIP5, RARRES2, RBM47, RPS6KA1, SMPX, SOWAHC, STXBP1, THBS1, THBS2, TNFSF12, TTYH3, VCAN, VWA5A, ZMPSTE24

Column: NIHMS1666748-supplement-1666748_Supp_Data6.xlsx-UCEC_stage-Unnamed_2
Caption: level of p<0.01 (Pearson’s, Fig. 1a and Fig. S1 and S2 and Supplementary Data 2-**6**)
Genes (186): AAR2, ADAMTSL4, AIF1L, AIP, AMPD2, ANGPTL2, ANKHD1, AP3B1, AP3M1, APOM, ARFIP1, ARFIP2, BAG1, BBC3, BDP1, BSDC1, BTG3, C1QB, C2orf68, C4BPB, C4orf33, C5, C9, C9orf85, CADPS, CARM1, CDK19, CDK2, CDPF1, CERS5, CFH, CLASRP, CLK3, CMSS1, COLGALT1, COMT, COPZ1, COX6A1, CPVL, CRP, DACT2, DAXX, DDR2, DDX24, DDX27, DDX47, DESI2, DHRS12, DLST, DNM3, DNTTIP1, ENOPH1, EXT2, F11, FBXO46, FCGRT, FMN1, FUCA1, FUT8, GALNT7, GLRX5, GRB14, GTF3C6, HLA-DMA, HLA-DMB, HLA-DRA, HLA-DRB1, HLA-DRB5, HP1BP3, HTRA1, ICA1, ICAM2, IDE, IFT43, IRF2BPL, ITIH2, JMJD7, KAT8, KATNA1, KDM2A, KMT5A, KRI1, LAD1, LAMTOR4, LBP, LENG9, LSM12, LTBP3, MACROH2A1, MACROH2A2, MARVELD1, MASP1, MASP2, MEST, METAP1, METTL13, MLPH, MPP7, MSL1, MT1F, MTCL2, MUC5B, NMRK1, NYNRIN, ORM2, OS9, P4HA1, PDE8A, PDGFRB, PDS5B, PEX1, PEX16, PICK1, PLEKHS1, PLOD1, POM121, PPP2R1B, PRKCSH, PROS1, PRRC1, PSMD11, RAB19, RABL2B, RANGRF, REPS1, REXO2, REXO4, RGS14, RPL13, RPL24, RPL3, RPL39, RPL4, RPL5, RPL6, RPL7A, RPL8, RPL9, RPS15, RPS6KB2, RUNDC1, SAA2-SAA4, SCOC, SCYL1, SGSM3, SH3GLB1, SH3YL1, SLC12A8, SLC26A2, SMIM20, SNX19, SPIRE1, SPRYD3, SRPX, STAG2, SUMF1, SUMF2, SYNE3, SYTL1, TAF10, TFDP1, THBS1, THBS2, TIMP2, TMEM41A, TMT1A, TPRG1L, TRAPPC2L, TRIP4, TTC17, TXNL1, UBE2R2, UBXN10, UBXN2A, UCHL3, USP36, USP43, VCAM1, VMA12, VPS37B, WASF3, WDR55, YKT6, YTHDC2, ZNF423, ZXDC

Column: NIHMS1666748-supplement-1666748_Supp_Data11.xlsx-Terms_with_Genes_up_grade_LUAD-Symbol
Caption: (p<0.01, Pearson’s, from Figs. 1a and 1b) with tumor grade for each cancer type (**Supplementary Data 11**)
Genes (468): ABCA1, ACSL3, ACSL4, ACTA2, ACTG1, ACTN1, ADGRE2, AHCTF1, AIMP1, AKAP8, ANAPC10, ANAPC11, ANLN, ANPEP, AP2A1, APP, ARG2, ARHGAP5, ARPC5L, ASNS, ATAD2, ATP1B3, BAG3, BAZ1A, BCAS3, BCL2L2, BCL3, BLM, BMP1, BRAP, BRCA1, BRIX1, BTAF1, BUB1B, BUB3, C1QC, CAD, CALU, CARM1, CASP2, CCDC6, CCDC88C, CCNA2, CCNB1, CCR1, CD274, CD2AP, CD300A, CDC20, CDC37, CDK1, CDK7, CDKN1A, CEBPZ, CENPF, CEP170, CEP43, CFL1, CGAS, CHD4, CHEK1, CHEK2, CHUK, CLASRP, CLSPN, CLTA, COL11A1, COL1A1, COL1A2, COL3A1, COL5A1, COL5A2, CPSF4, CS, CSNK2B, CTSK, CUEDC2, CUL1, CYBA, CYBB, DCK, DDX20, DDX5, DERL1, DHFR, DICER1, DNAJA1, DNAJC7, DNMT1, DNMT3A, DOT1L, DUT, DYNC1LI1, DYNC1LI2, ECT2, EEF1B2, EEF1D, EEF2, EIF1, EIF2S1, EIF2S2, EIF2S3, EIF3B, EIF3C, EIF3D, EIF3E, EIF3F, EIF3G, EIF3H, EIF3I, EIF3J, EIF4A1, EIF4B, EIF4E2, EIF4G1, EIF4H, EIF5B, ELL, EMC10, EPB41L3, ERAL1, ERRFI1, EXOSC2, EXOSC7, EZH2, FANCI, FASN, FCER1G, FCGR1A, FCGR2A, FCGR3A, FEN1, FEZ2, FGD1, FKBP5, FLNA, FN1, FOSL2, FOXRED1, GAP43, GAPDH, GART, GBP1, GPC6, GPI, GPX7, GRB10, GRB2, GRK2, GSTCD, HCK, HCLS1, HERC2, HK2, HK3, HLA-A, HLA-B, HLA-C, HNRNPK, HNRNPM, HSF1, HSP90AA1, HSP90AB1, HSPA14, HSPA1A, HSPA2, HSPA4, HSPA8, HSPA9, HSPD1, IDH2, IFI44L, IFIT3, IFRD1, IKBIP, IMPDH1, IMPDH2, INHBA, IQGAP3, ISG15, ITGA11, ITGA5, ITGAD, ITGAE, ITGAM, ITGB1, ITGB2, KDM3A, KDM5C, KHSRP, KIF2C, KIF4A, KPNA1, LCP2, LDHA, LDHC, LIG1, LIMK1, LMNB1, LOXL2, LRPPRC, LRRC25, LYN, MACROH2A1, MAD2L1, MALT1, MAP2K1, MAP2K4, MAP3K20, MAP4, MAPK6, MARCKS, MCM2, MCM3, MCM4, MCM5, MCM6, MCM7, MDC1, MKI67, MMP14, MRPL19, MRPL40, MT1A, MT1E, MT1X, MT2A, MTERF3, MTHFD1, MTHFD1L, MTHFD2, MYBBP1A, MYH9, MYO1E, MYO5A, MYO9B, NAA15, NAA20, NAA50, NAMPT, NAT10, NAV3, NBN, NCOR2, NME1, NME2, NOP2, NRP2, NT5C3A, NUCLEOLIN, NUDT2, OAS3, ORC2, P4HA2, PABPC1, PABPN1, PAICS, PAK2, PARD3, PCNA, PDLIM5, PGAM1, PGAM2, PGAM5, PGK1, PGRMC2, PIK3AP1, PKM, PKMYT1, PLA2G4C, PLAU, PLAUR, PLEC, PLIN2, PLOD1, PLOD2, PLSCR1, PNPLA8, PNPT1, POLD1, POLD2, POLD3, POLR1A, POLR1B, POLR1E, POLR1F, POLR2E, POLRMT, PPAT, PPM1G, PPP1R12A, PPP1R18, PPRC1, PRIM1, PRIM2, PRKDC, PRPF3, PRPF40A, PSAT1, PSMA3, PSMA4, PSMA5, PSMA6, PSMA7, PSMB1, PSMD6, PSME2, PSME3, PSPH, PTAFR, PTPN12, PTPRJ, PTRH2, PTS, PUS1, RAB10, RAB5C, RACGAP1, RAD50, RASAL2, RBM12B, RBPJ, RECQL, RECQL4, RECQL5, RFC1, RFC2, RFC3, RFC4, RFC5, RIF1, RIPK2, RPL10A, RPL11, RPL12, RPL18A, RPL30, RPL5, RPLP2, RPP38, RPS16, RPS17, RPS2, RPS21, RPS24, RPS25, RPS26, RPS28, RPS3, RPS3A, RPS4X, RPS4Y1, RPS5, RRM1, RRM2, RSL1D1, RTN4, RUNX1, RUNX2, SAMSN1, SAR1A, SCO2, SEC23A, SEC24D, SELENOK, SELENOS, SERPINH1, SET, SETDB1, SF3A1, SFN, SFRP4, SFSWAP, SGPL1, SHMT2, SIPA1, SLC16A3, SLC25A19, SLC25A5, SLC25A6, SLC27A4, SLC2A3, SLC2A5, SLC38A1, SLC3A2, SLC5A3, SLC7A5, SLC8A1, SMARCA4, SMC2, SMC4, SNRNP70, SNRPD2, SNW1, SOS1, SPEN, SPP1, SRP54, SRPK1, SRPK2, SRPX2, SRSF1, SRSF2, SRSF5, SRSF9, SSH1, SSH2, STAT1, STRAP, SUGP2, SUZ12, TAF6, TAP1, TCP1, TDP1, THBS1, THBS2, TIMELESS, TIMMDC1, TK1, TLE3, TLN1, TMEM70, TMPO, TNC, TNFAIP3, TNFRSF21, TNFRSF6B, TOMM40, TOP1, TOP2A, TP53BP1, TPI1, TPX2, TRA2B, TRAFD1, TRIM28, TTI1, TTK, TUBB, TUBB3, TUBB6, TYMP, UBA1, UBE2C, UBE2T, UBR5, UHRF1, UPF1, UPP1, VCL, VEGFA, VIM, VMP1, WARS1, WAS, WDHD1, XPO5, XRCC6, YBX1, YRDC, YWHAB, YWHAE, YWHAG, YWHAH, YWHAQ, YWHAZ, ZNRD2

Column: NIHMS1666748-supplement-1666748_Supp_Data11.xlsx-Terms_with_Genes_dn_grade_LUAD-Symbol
Caption: (p<0.01, Pearson’s, from Figs. 1a and 1b) with tumor grade for each cancer type (**Supplementary Data 11**)
Genes (465): A2M, ABAT, ABCC4, ABI2, ACADM, ACADVL, ACOX2, ACSM3, ACSS1, ADGRL2, ADH1A, ADH1B, ADH1C, ADH4, ADH5, ADH7, AFDN, AFMID, AGER, AGL, AGRN, AGT, AHCYL1, AHCYL2, AK9, AKAP12, AKR1C3, AKR1C4, AKR7A2, ALAD, ALDH1A1, ALDH1A2, ALDH2, ALDH3A1, ALDH3A2, ALDH9A1, ANGPT1, ANXA4, AOC3, AOX1, AP2S1, APBB1, APCS, APOC3, AR, ARHGEF2, ARHGEF26, ARHGEF6, ARHGEF7, ARID1B, ARID5B, ARL6, ARL8B, ARNT, ARPC1A, ARVCF, ASAH1, ASAP2, ASPA, ASS1, ATP1B1, ATP7A, ATP8A1, BAG1, BAIAP2, BANF1, BBS2, BLVRB, BNIP3L, BOK, BRD1, CAB39L, CACNA2D2, CALCRL, CALD1, CAMK2G, CAP2, CAPN2, CAPN9, CAST, CAT, CAV1, CAVIN2, CAVIN3, CBY1, CCAR2, CD34, CD81, CDH1, CDH5, CDKN1B, CECR2, CELF2, CELSR1, CEP120, CEP164, CES1, CES2, CIT, CKB, CLDN18, CLMN, CLU, CMA1, CMPK1, CNOT12, COL21A1, COL4A1, COL4A3, COL4A4, COL6A2, COL6A6, COMT, CRACR2B, CRK, CSRP1, CSRP2, CSTF2, CTDSP1, CTNNA1, CTNND1, CYB5R1, CYB5R2, CYB5R3, DAG1, DAPK2, DCN, DDAH1, DDB2, DES, DHRS3, DKK2, DLG1, DMD, DNAJC8, DNPEP, DOCK1, DPYSL2, DSTN, DTX3, DTX4, DUOX2, DUSP16, DYNC2H1, DYNC2LI1, ECHDC1, EHD2, EHD3, ELN, EPB41, EPB41L1, EPB41L2, EPB41L4B, EPB41L5, EPB42, EPHX2, EPS15L1, EPS8, ERBB3, ESD, EXOC8, EZH1, EZR, F12, F9, FABP4, FBXW5, FEZ1, FGD4, FGF2, FHL1, FLOT2, FMO5, FOXA2, FOXO1, FOXO3, FOXO4, FRZB, GAB1, GCC2, GDF10, GJB1, GNAZ, GNG7, GPD1, GPD1L, GPRC5C, GPX3, GRAP2, GSR, GSTA1, GSTA2, GSTA3, GSTM5, GSTT1, GTF2I, GUCY1A2, GUCY1B1, GYG2, HAAO, HBB, HDAC5, HDAC6, HEXA, HMGCL, HNMT, HSD17B6, HSD17B7, HSPB6, HSPB7, HSPG2, IDH1, IFT122, IFT140, IFT172, IFT20, IFT38, IFT43, IFT46, IFT54, IFT57, IFT74, IFT80, IFT81, IFT88, IL33, ILK, IQGAP2, IRF6, IRX3, IRX5, ITGA7, ITGA8, ITGA9, ITPR1, ITPR3, JAK1, KAT7, KCNQ1, KIF3A, LAMA2, LAMA3, LAMB2, LDHD, LDLRAP1, LIMD1, LIMS1, LIPA, LMNA, LMNB2, LPP, LRRFIP2, LTBP2, LZTFL1, MAGI1, MAGI2, MAOA, MAOB, MAP2, MAP2K3, MAP3K20, MAPK3, MAPRE2, MASP2, ME1, MECOM, MEIS1, MGLL, MGP, MLPH, MLST8, MMP23B, MMP28, MMRN2, MPST, MSRB2, MTA1, MTOR, MTR, MUC1, MUC6, MYH10, MYLK, MYO1C, NAPA, NAPRT, NCK1, NCK2, NCKAP1, NCOA2, NCOR1, NEK7, NEO1, NFIB, NFIX, NOS1AP, NQO1, NR2C2, NR2F1, NR2F2, NR3C2, NUMA1, NUP153, OCLN, OFD1, OTC, OTUD7B, PAK2, PARD3, PARK7, PARVA, PBX1, PDCD4, PDE5A, PEBP1, PFKM, PGM5, PGR, PHLDA3, PIK3C2B, PIK3CA, PKM, PKN1, PKN2, PLA2G10, PLA2G1B, PLA2G2A, PLA2G4F, PLCB4, PLCD1, PLCH1, PLCL1, PLCXD3, PLG, PLXNA2, POLR3H, PPBP, PPFIBP2, PPP1R12B, PPP1R12C, PPP1R13B, PPP1R14A, PPP2R5A, PRDM16, PRDX5, PRDX6, PRKAA1, PRKAB1, PRKAG1, PRKAR2A, PRKAR2B, PRKCZ, PRKG1, PRKRA, PSMD5, PTGDS, PTK2, PTK2B, PTPN13, PTPRU, PYGB, PYGM, RAB27B, RAMP3, RAP1GAP, RASGRP2, RBL2, RBPMS, RGL1, RIPK4, RPS6KA1, RPS6KA2, RPS6KA5, RPS6KA6, RPTOR, RRAS, RRAS2, SCLY, SELENBP1, SELP, SEPHS1, SERPINA5, SERPINB6, SERPINC1, SERPINF2, SETMAR, SFTPA1, SFTPA2, SFTPD, SGSM3, SH2B1, SH3KBP1, SHANK3, SHC1, SHMT1, SIGIRR, SLC11A2, SLC22A3, SLC9A1, SLPI, SMAD2, SMARCC2, SMYD3, SNCA, SNTA1, SOD3, SORBS1, SORBS2, SOX5, SOX6, SPEN, SPTAN1, SPTBN1, ST6GALNAC1, STAT3, STAT6, STXBP1, STXBP3, STXBP4, SULT1C2, SYNE1, SYNPO, SYTL1, SYTL3, SYTL4, TALDO1, TANGO2, TBX2, TBX3, TBX5, TGFB1I1, TGFBR2, TGFBR3, THRA, TJP1, TKFC, TLN1, TM7SF2, TM7SF3, TMOD1, TNS1, TNXB, TOLLIP, TPPP, TRADD, TTC21B, UNC13B, USP2, USP6NL, UTRN, VAMP2, VCL, VEGFD, VWF, WASF2, WASL, WDR19, WDR35, WIF1, WWC1, XRCC4, ZBTB16, ZFHX3, ZHX2, ZMYND11

Column: NIHMS1666748-supplement-1666748_Supp_Data11.xlsx-Terms_with_Genes_up_grade_Renal-Symbol
Caption: (p<0.01, Pearson’s, from Figs. 1a and 1b) with tumor grade for each cancer type (**Supplementary Data 11**)
Genes (503): ABCC1, ABCC2, ABCD3, ACACA, ACACB, ACOX3, ACSL3, ACSL4, ACSL5, ADAR, AFDN, AGPS, AIFM2, AKAP13, ALDH18A1, ALG6, ALOX5, ANGPTL4, AP3B2, APBB1IP, APMAP, APOBEC3G, ARCN1, ARF1, ARHGAP15, ARHGAP35, ARPC1B, ARPC4, ATP1A1, ATP1A3, ATP1B1, ATP2A2, ATP2A3, ATP6AP2, ATXN2, B4GALT1, BCL2L13, BNIP3, BRAP, BRIX1, BSG, BTK, C3, CACYBP, CAD, CALR, CAMP, CAND1, CANT1, CARD11, CASP3, CASP4, CASP6, CASP7, CASP8, CAST, CBFB, CBLB, CCDC6, CCNT1, CD2AP, CD44, CD48, CD63, CD74, CDK9, CEBPB, CEBPZ, CEP170, CERS2, CERS5, CHEK2, CISD1, CLASP1, CLEC16A, CLPTM1L, CLTCL1, CNN2, CNOT1, CNOT12, COMT, CPOX, CRACR2A, CSPP1, CUL2, CYBA, CYBB, CYLD, DBNL, DDOST, DDX20, DDX3X, DERL1, DHCR24, DHFR, DHX58, DIAPH1, DNAJB11, DNAJC3, DNAJC7, DNM1L, DOCK2, DOCK5, DPP9, DSG2, DSP, DTX3L, DYNC1LI2, EEA1, EEF1D, EEF1G, EEF2, EFCAB7, EI24, EIF2B1, EIF3A, EIF3B, EIF3C, EIF3E, EIF3F, EIF3H, EIF3I, EIF4A1, EIF4B, EIF4G1, EIF5B, EPB41, EPB41L3, ERRFI1, ETF1, ETV6, FABP6, FAM20C, FASN, FCER1G, FCGR1A, FCGR2A, FCGR3A, FKBP4, FLAD1, FMN1, FMNL2, FOSL2, FYB1, FZD6, G6PD, GAL3ST1, GALNT2, GAPDH, GBA1, GCA, GCC2, GDF15, GFPT1, GNB1L, GNPAT, GPRC5C, GRAP2, GRB2, GSPT2, HARS1, HAVCR1, HCK, HK1, HK2, HK3, HLA-A, HLA-B, HLA-C, HLA-DMA, HLA-DMB, HLA-DQA1, HLA-E, HLA-G, HMGCS1, HNRNPA1, HNRNPAB, HNRNPD, HNRNPK, HNRNPM, HS2ST1, HSD17B4, HSP90AB1, HSP90B1, HSPA4, HSPA5, HSPA8, IARS1, ICAM1, ICAM3, IDE, IFI16, IFI35, IFIH1, IGF2BP1, IGFBP1, IL10RB, IL18, IL4I1, IMPDH1, IRAK1, IRS2, IRX5, ITGA3, ITGAL, ITGAM, ITGAV, ITGAX, ITGB2, ITGB4, ITGB7, ITPR3, KCNAB1, KCNAB2, KIDINS220, KIF3A, KIF5B, KIFAP3, KMO, KMT2B, KRT8, KYNU, LCP2, LGALS9, LIG1, LILRB3, LIMK1, LIMK2, LPCAT3, LPGAT1, LRPAP1, LRRC25, LTBR, LY6E, LYN, MACROH2A1, MAD2L1, MADD, MAGED1, MAP3K20, MAP4, MAPK6, MAPKAPK2, MARK2, MCM2, MCM5, MCM6, MET, MGST1, MMP14, MNAT1, MPO, MSR1, MTDH, MYBBP1A, MYO9B, MYOF, NAA15, NAA50, NADK, NAIP, NAMPT, NAP1L1, NAT10, NCF1, NCF2, NCF4, NCKAP1L, NCOR2, NDUFAF6, NEFL, NGEF, NME1, NME2, NMI, NNMT, NOP2, NPC1, NRIP1, NT5C3A, NUCLEOLIN, NUDC, NUP153, OAS2, OSMR, P4HA2, PABPC1, PAK2, PAK4, PAPSS2, PARD3, PARN, PARP1, PARP4, PARVG, PDE10A, PDIA3, PDIA6, PGAM1, PGAM5, PGRMC2, PI4K2A, PLA2G12B, PLAU, PLCB2, PLCH1, PLEC, PLEK, PLOD1, PLOD2, PLSCR1, POLD1, POLR3A, POLRMT, PON2, POR, PPIB, PPP1CA, PPP1CB, PPP1R18, PRDX4, PREX1, PRKCB, PRKDC, PRPF40A, PSMA1, PSMD1, PSME3, PSTPIP1, PTGES, PTGES3, PTPN1, PTPN2, PTPN6, PTPN7, PTPRC, PTRH2, PUS1, PYCARD, PYCR1, PYCR2, RAB10, RAB2A, RAB7A, RAB8A, RAB8B, RAB9A, RAC2, RACK1, RAP1B, RARS1, RBCK1, RBM17, REPS2, RGS14, RHEB, RHOC, RHOG, RICTOR, RIF1, RIPK2, RNF14, RPL10A, RPL13, RPL13A, RPL15, RPL17, RPL18, RPL18A, RPL21, RPL24, RPL26, RPL27, RPL3, RPL4, RPL5, RPL7, RPL9, RPLP0, RPLP2, RPN1, RPN2, RPS10, RPS13, RPS15A, RPS16, RPS18, RPS2, RPS25, RPS26, RPS27, RPS3, RPS3A, RPS4X, RPS5, RPS6, RPS7, RPS8, RPS9, RPSA, RRAD, RRBP1, RSL1D1, RTKN, RUNX1, S100A9, SAMSN1, SCARB2, SCRIB, SEC23B, SEC24A, SEC24D, SELENOK, SELENOS, SERPINE1, SETDB1, SFN, SFPQ, SGPL1, SIGLEC7, SKAP1, SKP1, SLC12A9, SLC16A3, SLC1A5, SLC30A5, SLC30A6, SLC34A2, SLC39A11, SLC6A6, SLC7A5, SLC7A7, SMARCA4, SMC2, SNAP23, SOAT1, SPATA2, SPICE1, SPP1, SPTY2D1, SQSTM1, SRC, SRP54, SRPK1, SSH1, ST3GAL1, STAT1, STAT2, STAT3, STAT4, STC1, STEAP3, STK4, STRAP, STX16, STX4, STXBP2, SUGP2, SULT1A1, SULT1A2, TAF7, TAOK3, TAP1, TBK1, TBXAS1, TCIRG1, TCTN3, TELO2, TFB2M, TFRC, TIMELESS, TLR2, TMED10, TMPO, TOMM40, TOP2A, TP53BP1, TRAFD1, TRAM1, TRIM25, TSPO, TXNRD1, TYK2, TYROBP, U2AF1, UFC1, UFD1, UGDH, ULK1, UPP1, VAPB, VAV1, VDAC2, VIM, VMP1, WNK1, XIAP, XPO5, XRCC6, XRN2, ZBTB7B, ZMPSTE24, ZNF318

Column: NIHMS1666748-supplement-1666748_Supp_Data11.xlsx-Terms_with_Genes_dn_grade_Renal-Symbol
Caption: (p<0.01, Pearson’s, from Figs. 1a and 1b) with tumor grade for each cancer type (**Supplementary Data 11**)
Genes (361): ABI1, ABI2, ABL1, ACTN4, ADCY5, ADGRF5, ADGRL4, ADH5, ADIPOQ, AFDN, AGRN, AKAP13, AKR7A2, AKT1, AKT2, AKT3, ALB, ALDH3A1, ALDH7A1, ALDH9A1, AMOT, ANK3, APBB1, APEX1, APOA1, APPL1, APRT, ARHGAP5, ARHGEF15, ARHGEF6, ARHGEF7, ARID5B, ARPC1A, ARVCF, ASAP2, BAG1, BAG4, BANF1, BBS1, BCL11A, CACNA2D1, CALCRL, CALD1, CALM1, CAMKK1, CAPN5, CAVIN2, CAVIN3, CBX1, CD200, CD34, CD36, CDH13, CDH5, CDKN1C, CEP164, CEP44, CFL2, CLASRP, CLMN, CMA1, COL6A2, COL6A3, COMMD1, COPS7A, CREB1, CRK, CRTC2, CSPG4, CTBP1, CTNNA1, CTNND1, DAB2IP, DAG1, DAPK3, DCP1A, DDAH1, DDB2, DDX1, DIP2A, DLG1, DMD, DNAJC8, DNM3, DPF2, DPYSL2, DUSP16, DYNC1I2, DYNC2H1, E2F4, ECHDC3, EFNB2, EHD2, EHD3, EHMT2, ELK3, ENO1, ENOPH1, EPB41L1, EPB41L5, EPHB4, EPHX2, EPN1, ERBB2, ERBB3, ERF, ERG, ESD, EXOC6B, EXOC7, EXOC8, F9, FABP4, FBXL3, FBXW2, FEZ1, FEZ2, FKBP1A, FLT4, FOXN3, FOXO4, GAB1, GABPB2, GAPDH, GGT5, GIT1, GNG11, GOT1, GPHN, GPI, GPS1, GRB10, GUCY1A1, GUCY1A2, GUCY1B1, H2BC3, HAAO, HAMP, HCFC1, HDAC5, HES1, HIRIP3, HMBOX1, HMGB1, HNRNPH2, HPGDS, HSPG2, HTRA2, ICAM2, IL33, ILK, IQSEC1, ISYNA1, ITGA1, ITGA6, ITGA7, ITGA8, KAT5, KLF2, KMT2A, KMT2B, KTN1, LAMA5, LAMB1, LAMB2, LAMC1, LIMD1, LMNA, LMNB2, LPP, LRRFIP2, LYL1, MAGI1, MAP2, MAP3K5, MAP4K2, MAP4K5, MAPK12, MAPK3, MAPT, MARK1, MAT2B, MECP2, MEF2A, MEF2C, MEF2D, MEIS1, METTL3, MMRN2, MSN, MTA1, MTAP, MTHFD1, MYH10, MYH9, MYL3, MYLK, MYO1C, MYOM1, NAPRT, NCK2, NCKAP1, NCOA1, NCOA7, NELFA, NELFB, NELFE, NFIB, NFIC, NFKB1, NFKBIA, NHEJ1, NMNAT1, NOS1, NOS3, NOTCH2, NPY, NR2F1, NR2F2, NRF1, NT5C, NUMA1, NUMB, OPLAH, OTUD7B, PAFAH1B1, PAICS, PARK7, PARVA, PBX1, PCBP1, PDCD4, PDE1B, PDE2A, PDE3A, PDE5A, PDE8A, PDGFD, PDGFRB, PEA15, PEBP1, PER3, PFKL, PGM2, PGM5, PI4KA, PIK3C2A, PIN1, PIP4K2B, PKIG, PKM, PKN2, PLAT, PLCB3, PLCD1, PLCL1, PLN, PLPP3, PNP, PODXL, PPP1R12A, PPP1R12B, PPP1R12C, PPP1R13B, PPP3R1, PPP4R3A, PPP5C, PRICKLE2, PRKAR2A, PRKD1, PRKG1, PRP4K, PSIP1, PSMB7, PSMD5, PTK2, PTPRB, PURA, PXN, QDPR, RALGAPA1, RAMP2, RAPGEF2, RAPGEF3, RASA4, RASAL2, RBM5, RBP7, RBPMS, REN, RGL2, RING1, ROBO4, ROCK1, ROCK2, S1PR1, SCARF2, SELENOH, SERPINA5, SETD3, SETMAR, SF3B2, SGSM3, SH2B1, SH3BP4, SH3KBP1, SHANK3, SLIT3, SMAD4, SMARCC2, SMC3, SMYD4, SNTA1, SOD3, SORBS1, SORBS2, SOS2, SOX6, SPTBN1, SRF, SRSF5, STXBP1, SULT1C4, SYN2, SYNJ1, TBC1D4, TBX2, TBX3, TCF4, TEAD3, TEK, TGFB1I1, TGFBR2, THY1, TJP1, TLN1, TLN2, TMOD1, TNN, TNRC6C, TNS1, TPK1, TPM1, TPPP, TRAF6, TRAK1, TSC22D1, TTC9, UCHL3, USP6NL, UTRN, VCL, VIM, YAP1, YY1, ZBTB16, ZBTB2, ZEB1, ZFHX3, ZMYND11, ZNF462

Column: NIHMS1666748-supplement-1666748_Supp_Data11.xlsx-Terms_with_Genes_up_Grade_OV-Symbol
Caption: (p<0.01, Pearson’s, from Figs. 1a and 1b) with tumor grade for each cancer type (**Supplementary Data 11**)
Genes (62): ALS2, APOBEC3G, ASCC3, ATXN2, BIRC6, CAMKK2, CBX3, CCNE1, CFL1, CLASP1, CPSF1, DHX58, EED, EEF2K, GBP1, GRK2, HCLS1, HDAC2, HLA-A, IFIT1, IFIT3, IL10RB, IQGAP1, IQSEC1, KRT19, LIG1, LIPA, MAP2K2, MAP4, MAP4K3, MTDH, MX1, NMI, NT5C3A, NUMB, PDIA3, PI4KA, PPP1R12A, PRKD2, PTPRF, RAB3IP, RAI1, RPN2, SEC23B, SLC1A5, SMARCD2, SMC4, SRRM1, SRSF2, STAT1, TAOK3, TBC1D1, TK1, TNS1, UBE2C, UVRAG, VAPA, VAPB, WARS1, WNK1, ZNF318, ZNRD2

Column: NIHMS1666748-supplement-1666748_Supp_Data11.xlsx-Terms_with_Genes_down_Grade_OV-Symbol
Caption: (p<0.01, Pearson’s, from Figs. 1a and 1b) with tumor grade for each cancer type (**Supplementary Data 11**)
Genes (46): ADH5, ARL6, BCLAF1, BNIP3L, C3, CAPN2, CETN2, CFI, CLASRP, COL2A1, CYB5B, DDB1, DHX38, DPYSL2, IRS1, ITGA2, MACROH2A2, MAML1, MECOM, NLRX1, PAN2, PAX8, PLTP, PPP1CB, PRPF3, RABL2A, RBL2, RBM12B, RBM39, RBMX, RECQL5, SCAF11, SCRIB, SERPING1, SF3B1, SH3BP4, SORBS2, SRPX2, TK2, TMEM231, U2AF2, UFC1, USP6NL, VIM, WDR19, YAP1

Column: NIHMS1666748-supplement-1666748_Supp_Data11.xlsx-Terms_with_Genes_up_grade_UCEC-Symbol
Caption: (p<0.01, Pearson’s, from Figs. 1a and 1b) with tumor grade for each cancer type (**Supplementary Data 11**)
Genes (212): AAMP, ACAA1, ACAP1, ACP5, ACTA1, ACTG1, ACTG2, ADA, ADI1, ALDOC, ANLN, APOBEC3G, APOE, ARHGEF2, ASAP1, ASF1A, ASNS, ASPM, ATAD2, ATG2A, AURKA, BAK1, BIN2, BLVRB, BTK, C1QA, C1QB, CACYBP, CAD, CALR, CALU, CAPG, CBS, CCL5, CCNA2, CCNB1, CCNB2, CD38, CDC20, CDK1, CDK2, CDKAL1, CDKN1B, CEBPB, CENPF, CFL1, CHD8, CMPK2, CRABP1, CTSA, DAXX, DCK, DCP1A, DHCR24, DLST, DOCK2, DOK2, DOT1L, ECH1, ECT2, EEF1D, EHMT2, EIF1, EIF2AK2, EIF2S1, EIF2S2, EIF2S3, EIF3E, EIF4H, EIF5, EIF5B, ELOC, EPB41L5, EPS15, ETS1, FABP3, FAF1, FGA, FUBP1, FYB1, GBP1, GFPT1, GLS, GLUD1, GMNN, GPX4, GRB2, GRK2, GRK6, GTF2I, HAT1, HEBP1, HEPHL1, HIRIP3, HNRNPAB, HPRT1, HSP90AB1, HSPA5, HSPA9, HSPD1, ICAM1, IMPDH1, IMPDH2, INPP5D, IRF4, ITGAL, JUND, KIF2C, LCP2, LIG1, LMNB1, LPIN3, MAFG, MAP4, MAP4K1, MAPRE1, MCM4, MDC1, MKI67, MKNK1, MSH6, MT1E, MT1F, MT1G, MT1X, MT2A, MTHFD2, MTHFD2L, MTRR, NAPRT, NCKAP1L, NCOA4, NDRG1, NDUFAF3, NDUFAF7, NFYA, NME4, NT5C2, NUCLEOLIN, OAS2, OPLAH, PBK, PCNA, PDE4A, PDIA6, PDK1, PDXP, PFN1, PIK3AP1, PLEK, PLK1, POLRMT, PPIG, PRDX1, PRKCA, PRKDC, PSME1, PSPH, PTPRD, PTPRF, PYCR1, PYCR2, RFC4, RGS10, RIF1, RPE, RPS27, RRAGC, RRM2, SAMSN1, SAR1A, SAR1B, SASS6, SCO2, SET, SIPA1, SKI, SMARCA4, SOD1, SPP1, SRCAP, SRRM1, STAT1, STAT4, STMN1, STUB1, SUB1, SUZ12, TAOK3, TESK2, THBS1, THBS2, TOP1, TOP2A, TOPBP1, TPK1, TPX2, TTK, TYMP, UBA1, UBE2C, UBE2T, UCHL1, VASP, VCAM1, WARS1, WDR44, XPO1, YWHAB, YWHAG, YWHAZ, YY1AP1
